Paper: PMC12371235
Gene lists read by software from the paper's tables and supplementary files (Rummagene). Names were converted to human gene symbols, whatever the organism studied; row order is not kept.

Column: sxaf038_suppl_supplementary_figures_s1-s10_tables_s1-s2.pdf-3-Gene
Genes (7): CDH7, CNTN4, EDF1, KCNA7, KCNE1, KCNJ12, NANOG
